Paper: PMC11878249
Gene lists read by software from the paper's tables and supplementary files (Rummagene). Names were converted to human gene symbols, whatever the organism studied; row order is not kept.

Column: iovs-66-2-60.nxml-Table-Unnamed_0
Genes (30): LCN1 CFL1 TF PSAP S100A11 WFDC2 S100A8 DMBT1 LACRT C3 S100A4 CP PLA2G2A LYZ S100P TXN PGK1 ENO1 CST4 GSS LDHA PPIA S100A9 SLPI SOD1 B2M GAPDH HSPG2 ANXA1 KRT1

Column: iovs-66-2-60_s002.xlsx-Sheet1-Unnamed_0
Genes (272): CXCL17 CAP1 CST2 TNFSF13 NPC2 GMPR2 SPRR3 ENO1 PGAM4 KRT8 PLA2G2A BLVRB DNAJC3 ANXA1 TXN DPP3 CFL1 GLOD4 NCCRP1 DSTN HSP90AB1 TJP2 C4B PDIA3 GSTP1 KRT4 ORM2 TPT1 APOD WFDC2 ATIC SCGB2A2 SERPINB1 YWHAG SLC38A10 MYH9 GSN VCL TCN1 GLO1 HSPG2 S100P HINT1 CAPN2 SCGB1D1 TKT AHSG IGLL1 LYZ LCN2 ANXA2 CLIC1 S100A11 CD14 ARHGDIA PRDX5 CBR1 MIF PEBP1 PRR4 GDI2 TGM2 CNDP2 TPM4 VTN HSPA8 GANAB MSLN RCN1 CP APOA2 KNG1 PPIA SERPINI1 VCP CAPG ORM1 ALDH3A1 CHI3L2 ASS1 ALDOA TIMP1 EIF5A2 KRT10 HSPB1 CST1 SPARCL1 HPX CALR ACTG1 PPP2R1A MUC5AC PIGR EFHD2 PRDX1 P4HB AMBP HP MDH1 AKR1A1 GSTA2 CAPZA1 DBNL YWHAQ ANG SERPINA3 LGALS3BP PCBP1 ALDH1A1 A1BG CAPS AKR1C1 GSR EIF4A1 SDF4 CSTB IQGAP1 PUDP LGALS3 A2M SH3BGRL3 GAPDH COMT TSTD1 DSC2 SLPI LPO S100A8 CST3 GOLM1 NUCB2 S100A9 LDHA FGA CD44 SELENBP1 GFUS RNASE4 CLU ACTB PRSS1 EIF5A TXNDC17 HRG PGAM1 FMOD EEF2 SMR3B JCHAIN CTSD OPRPN EZR ANXA3 GC TUBA1A CMPK1 PSAP FAM3B EEF1A1 SFN SCGB2A1 IL1RN PRKCSH SERPINF1 TBCA DCD TTR PSMA2 PCBP2 QSOX1 CTSB LSR FBP1 KRT9 RNPEP HLA-B PARK7 HEBP2 CAPNS1 GSTA1 RNH1 AGR2 TUBB6 ATP5F1B UBA1 PGLS PGD MAPK3 GSTO1 CALU PLTP AZGP1 GMDS PDXK ARHGEF11 NUCB1 MYL6 ACTN4 CUTA ZG16B C3 ALDH1A3 PGK1 KRT19 RAC1 LCN1 ANGPTL1 KRT1 F2 TPP1 CAPN1 LACRT CAPZA2 GRN PSME1 KRT5 CAPZB PCBP3 PIP PSMA6 TYMP FABP5 LAP3 DAG1 NHERF1 DMBT1 HSPA5 ACTN1 ADH7 YWHAB APEH TUBA1C GLRX PSME2 S100A4 LTF ALB YWHAZ SOD1 RARRES1 B2M HTRA1 EIF6 RAC2 MVP HSP90AA1 PFN1 CST4 S100A6 AKR1C3 APRT GPI GPX3 PRDX6 SERPINC1 ANXA5 GOT1 ACTR3 SERPINA1 NAMPT DEFA3 YWHAE PRDX2 SFRP1 PPA1 MUCL1 GSS TAGLN2 TF CDC42 CALML3 H2AJ

Column: iovs-66-2-60_s003.xlsx-Sheet1-Unnamed_0
Genes (125): PIP YWHAE GAPDH SERPINC1 LTF PFN1 NPC2 ANXA2 PRDX6 S100A4 AGR2 HPX JCHAIN HSPG2 PDIA3 PSAP AZGP1 SOD1 SELENBP1 LDHA ENO1 AKR1A1 YWHAZ APRT ORM1 S100A9 CFL1 GSN S100A11 ANXA5 RNH1 SPARCL1 IL1RN PRDX5 PIGR DMBT1 TKT GPI LPO FABP5 CBR1 ANXA1 EZR CST1 KRT9 MYL6 GSTP1 PEBP1 ZG16B CAPG LGALS3BP CLU NUCB2 S100P ALDH1A1 ALDOA CAP1 LACRT HSPB1 KRT1 MSLN PPIA LCN2 EEF2 KRT19 B2M NUCB1 SCGB2A1 A2M S100A8 YWHAB ASS1 FBP1 LCN1 PRKCSH CAPN1 HSP90AA1 LGALS3 PRR4 PGAM1 TF SERPINB1 CTSB S100A6 OPRPN CST4 TAGLN2 PGK1 SFN TXN CAPNS1 CMPK1 AHSG HSPA8 PLTP QSOX1 PARK7 LYZ C3 CTSD ALDH3A1 SLPI CHI3L2 PLA2G2A MDH1 UBA1 CLIC1 KRT10 WFDC2 CST3 GSS ACTN4 SCGB1D1 TGM2 TCN1 NCCRP1 PGD DSTN LAP3 GOLM1 CP CNDP2 ALB HP PRDX1
